Paper: PMC5585403
Source: Rummagene, which extracts columns of genes from supplementary tables. Genes are given as human symbols even where the study used another organism, and not in the table's order.

Column: 41531_2017_29_MOESM1_ESM.docx-0-SCA_repeat_expansion_and_mutation_analysis
Caption: FJJG. The proband, whose current age is 57 years (Pedigree III.8, Fig. 1 and **Supplemental Figure**)  Supplemental Material
Genes (92): APP, VPS29, PRPH, PABPC1, OSBP, PSEN2, DCTN1, NSF, UBXN7, FAF1, PAICS, SPPL2B, PM20D1, DNMT3A, RAB3GAP1, BICD2, PINK1, TTC1, PITPNM2, EIF2AK3, ATXN7, PITPNM1, MATR3, SDF2, RCAN3, MMP9, VPS13C, LRRK2, OSBPL3, MRPL9, ARHGEF12, TIAL1, PRAF2, VAPB, OSBPL2, KDM1A, RAB2A, CFAP410, CAMK2A, USP38, PUM2, NEK1, GPNMB, UBQLN2, PABPC4, STX17, SOD1, PAMR1, RNF123, TMEM106B, GPN3, OSBP2, FUS, KIF16B, ANG, RMDN3, HIVEP3, PYGM, VPS13A, HFE, TARDBP, SLC1A5, YTHDF3, ATXN2, RAB3GAP2, SPAST, IRX6, ATXN1, ZNF432, DAO, DDX6, TAF15, TREM2, SETX, UBE4B, OSBPL5, FADS2, UBE2D2, FIG4, SH3KBP1, MICAL3, TFRC, ALS2, LSG1, CHMP2B, APOE, PPP1R15A, NEFH, OPTN, PRODH, VCP, WDTC1

Column: 41531_2017_29_MOESM1_ESM.docx-0-SCA_repeat_expansion_and_mutation_analysis_4
Caption: FJJG. The proband, whose current age is 57 years (Pedigree III.8, Fig. 1 and **Supplemental Figure**)  Supplemental Material
Genes (94): GAPDH, UBE2D3, KCNA3, SARM1, CSNK1E, PUM1, ATXN8, FBXW7, ACBD5, PARK7, TRPM7, UCHL1, PPP1R3C, SIRT1, ZNF837, CHRNA3, NFAT5, NEDD4L, MAPT, KLF11, FRA10AC1, OSBPL6, EIF4G1, MIGA2, TMEM43, PDE11A, VPS35, GBA1, PLA2G6, VPS13B, PDE1C, EPHA4, PSEN1, OSBPL10, RPS21, USP14, RNF11, MCCC1, UPP1, PPM1A, GCH1, GAK, RMDN2, HSPA1L, PDE4B, PRKN, SNCA, UBE2H, TMEM67, ATP13A2, VPS26B, BST1, GART, OSBPL9, PRKCG, SCARB2, PTPN9, CYGB, FBXO7, CDK3, OSBPL11, TTC39B, HDAC6, NEDD4, NDUFV2, INPP5F, CALM1, ACSL4, HSPA8, STK39, INSRR, AFF2, MOSPD2, SLC35H1, ECT2, UBE2E2, PDE8A, HSPA5, TBCA, RAB8A, OSBPL1A, NAV2, MBOAT1, ZNF296, TTYH3, CALM3, CSNK1G3, ATN1, TREH, PFN1, ACSL3, APC, SIRT7, RAB29
